Gene lists read by software from the paper's tables and supplementary files (Rummagene). Names were converted to human gene symbols, whatever the organism studied; row order is not kept.

Genes (8): DNAJB9 GAPDH HIF1AN HYOU1 RTN4 SYNJ1 TOB1 XIAP
Column: med-2023-0775.nxml--Gene
Caption: and mRNA expression was quantified with the 2−ΔΔCt method. Primer sequences are shown in **Table 1**  Primers used for RT-qPCRmiR-429ReverseTOB1RTN4DNAJB9HYOU1XIAPHIF1ANSYNJ1U6GAPDH

Paper: PMC10579875
